Paper: PMC11899937
Source: Rummagene, which extracts columns of genes from supplementary tables. Genes are given as human symbols even where the study used another organism, and not in the table's order.

Column: ijms-26-02337.nxml-Table_4-Nearest_Gene
Genes (5): ST3GAL4 CELSR2 LDLR APOB HFE
